Paper: PMC11954866
Source: Rummagene, which extracts columns of genes from supplementary tables. Genes are given as human symbols even where the study used another organism, and not in the table's order.

Column: 42003_2025_7947_MOESM1_ESM.pdf-6-Candidate_gene
Genes (11): ACTB B2M EEF1A1 GAPDH GUSB HPRT1 PPIA RPL13A TBP UBC YWHAZ

Column: 42003_2025_7947_MOESM1_ESM.pdf-7-Candidate_gene
Genes (8): ACTB B2M GAPDH GUSB PGK1 PPIA RPL13A RPLP0

Column: 42003_2025_7947_MOESM1_ESM.pdf-8-Candidate_gene
Genes (6): ACTB B2M GAPDH HPRT1 RPL13A RPL37A

Column: 42003_2025_7947_MOESM1_ESM.pdf-9-Candidate_gene
Genes (6): ACTB CTNNB1 EEF1A1 GAPDH RPLP0 TBP

Column: 42003_2025_7947_MOESM1_ESM.pdf-10-Candidate_gene
Genes (12): ACTB ATP5F1B B2M GAPDH PMM1 PRM1 RPLP0 RPS16 RPS20 RPS29 SRSF4 TOP1
